Gene lists read by software from the paper's tables and supplementary files (Rummagene). Names were converted to human gene symbols, whatever the organism studied; row order is not kept.

Genes (6): CRP, CXCL10, GIP, IL13, IL2, IL7
Column: Table1.xlsx-BC-marker

Paper: PMC12705368
